Gene lists read by software from the paper's tables and supplementary files (Rummagene). Names were converted to human gene symbols, whatever the organism studied; row order is not kept.

Genes (31): B2M, CCR2, CD81, CLC, FOXP3, FZD5, GATA3, HFE, HLA-A, HLA-F, IFNA2, IFNB1, IL18, IL18R1, IL1B, IL1R1, IL6, MALT1, MAP3K7, NLRP3, PRKCZ, RSAD2, SASH3, SMAD7, TBX21, TNFRSF1B, TNFSF4, TRAF2, TRAF6, TRPM4, XCL1
Column: medi-103-e37717-s007.xls-angiotgenesetHUGO-GO_REGULATION_OF_T_CELL_CYTOKINE_PRODUCTIONARG1

Genes (17): ADAM10, ADAM17, CCL21, CCL27, CCL5, CCR2, CXCL10, CXCL13, OXSR1, S100A7, STK39, TMEM102, TNFSF14, WNK1, WNT5A, XCL1, XCL2
Column: medi-103-e37717-s007.xls-angiotgenesetHUGO-GO_REGULATION_OF_T_CELL_CHEMOTAXIS

Genes (6): CD81, HAVCR2, HLA-DMB, LGALS3, LGALS9, LILRB1
Column: medi-103-e37717-s007.xls-angiotgenesetHUGO-GO_REGULATION_OF_T_CELL_ACTIVATION_VIA_T_CELL_RECEPTOR_CONTACT_WITH_ANTIGEN_BOUND_TO_MHC_MOLECULE_ON_ANTIGEN_PRESENTING_CELL

Genes (327): ABL1, ADA, ADAM8, ADORA2A, AGER, AIF1, AKT1, ANXA1, AP3B1, AP3D1, ARG1, ARG2, BAD, BCL10, BCL6, BMP4, BTLA, BTN2A2, CAMK4, CARD11, CASP3, CAV1, CBFB, CCDC88B, CCL19, CCL2, CCL21, CCL5, CCR2, CCR7, CD160, CD1D, CD2, CD209, CD24, CD27, CD274, CD276, CD28, CD300A, CD3E, CD4, CD40LG, CD46, CD47, CD5, CD55, CD6, CD70, CD74, CD80, CD81, CD83, CD86, CDC42, CEACAM1, CEBPB, CGAS, CLC, CLEC4G, CLPTM1, CORO1A, CR1, CRTAM, CSK, CTLA4, CTNNB1, CYLD, CYP26B1, CYRIB, DLG1, DLG5, DNAJA3, DOCK8, DPP4, DROSHA, DTX1, DUSP10, DUSP22, DUSP3, EBI3, EFNB1, EFNB2, EFNB3, EGR3, EPO, ERBB2, FADD, FANCA, FANCD2, FCGR2B, FGL1, FGL2, FLOT2, FOXJ1, FOXN1, FOXP3, FYN, GATA3, GLI2, GLI3, GLMN, GNRH1, GPAM, GPNMB, GRAP2, GRB2, GSN, HAVCR2, HES1, HFE, HHLA2, HLA-A, HLA-DMB, HLA-DOA, HLA-DPA1, HLA-DPB1, HLA-DRB1, HLA-E, HLA-G, HLX, HMGB1, HSPD1, HSPH1, ICOS, ICOSLG, IDO1, IFNA2, IFNB1, IFNG, IFNL1, IGF1, IGF2, IGFBP2, IHH, IL10, IL12A, IL12B, IL12RB1, IL15, IL18, IL1A, IL1B, IL2, IL20RB, IL21, IL23A, IL23R, IL27, IL27RA, IL2RA, IL36B, IL36R, IL4, IL4R, IL6, IL6ST, IL7, IL7R, IRF1, IRF4, ITPKB, JAK3, KAT2A, KLRC4-KLRK1, KLRK1, LAG3, LAT, LAX1, LCK, LEF1, LEP, LGALS1, LGALS3, LGALS7B, LGALS9, LGALS9B, LGALS9C, LILRB1, LILRB2, LILRB4, LMO1, LOXL3, LRRC32, LYN, MAD1L1, MALT1, MAP3K8, MAPK8IP1, MARCHF7, MDK, METTL3, MYB, NCK1, NCK2, NCKAP1L, NDFIP1, NFATC2, NFKBID, NFKBIZ, NKAP, NLRP3, NOD2, NRARP, PAG1, PAK1, PAK2, PAK3, PAWR, PCK1, PDCD1, PDCD1LG2, PDE5A, PDPK1, PELI1, PIK3CA, PIK3R1, PIK3R6, PLA2G2D, PLA2G2F, PNP, PRDM1, PRDX2, PRELID1, PRKAR1A, PRKCQ, PRKCZ, PRNP, PTPN11, PTPN2, PTPN22, PTPN6, PTPRC, PYCARD, RAC1, RAC2, RAG1, RARA, RASAL3, RASGRP1, RC3H1, RC3H2, RHOA, RHOH, RIPK2, RIPK3, RIPOR2, RPS3, RUNX1, RUNX3, SART1, SASH3, SCGB1A1, SCRIB, SDC4, SELENOK, SFTPD, SH3RF1, SHH, SIRPA, SIRPB1, SIRPG, SIT1, SLC46A2, SLC7A1, SMAD7, SOCS1, SOCS5, SOCS6, SOD1, SOS1, SOX12, SOX13, SOX4, SPINK5, SPN, SPTA1, SRC, STAT5B, SYK, TARM1, TBX21, TCF7, TESPA1, TFRC, TGFBR2, THY1, TIGIT, TIPE2, TMEM131L, TMIGD2, TNFRSF13C, TNFRSF14, TNFRSF18, TNFRSF1B, TNFRSF21, TNFSF11, TNFSF13B, TNFSF14, TNFSF18, TNFSF4, TNFSF8, TNFSF9, TOX, TRAF6, TREX1, TWSG1, VAV1, VCAM1, VNN1, VSIG4, VSIR, VTCN1, XBP1, XCL1, YES1, ZAP70, ZBTB1, ZBTB16, ZBTB7B, ZC3H12A, ZC3H8, ZEB1, ZMIZ1, ZNF683, ZP3, ZP4
Column: medi-103-e37717-s007.xls-angiotgenesetHUGO-GO_REGULATION_OF_T_CELL_ACTIVATION

Genes (11): EGR3, LEF1, LILRB1, NCKAP1L, NOD2, PTPRC, SOX13, SOX4, STAT5B, SYK, TCF7
Column: medi-103-e37717-s007.xls-angiotgenesetHUGO-GO_REGULATION_OF_GAMMA_DELTA_T_CELL_ACTIVATION

Genes (6): CBFB, NCKAP1L, RUNX1, RUNX3, SOCS1, ZBTB7B
Column: medi-103-e37717-s007.xls-angiotgenesetHUGO-GO_REGULATION_OF_CD8_POSITIVE_ALPHA_BETA_T_CELL_DIFFERENTIATION

Genes (47): ANXA1, BCL6, CBFB, CCL19, CD80, CD83, CD86, FOXP3, GATA3, HLX, HMGB1, IFNG, IL12B, IL12RB1, IL18, IL2, IL23A, IL23R, IL27, IL4, IL4R, IRF4, JAK3, LGALS9, LOXL3, MALT1, MYB, NCKAP1L, NFKBID, NFKBIZ, NLRP3, PRKCZ, RARA, RC3H1, RC3H2, RIPK2, RUNX1, RUNX3, SASH3, SH3RF1, SMAD7, SOCS1, SOCS5, TBX21, TNFSF4, ZBTB7B, ZC3H12A
Column: medi-103-e37717-s007.xls-angiotgenesetHUGO-GO_REGULATION_OF_CD4_POSITIVE_ALPHA_BETA_T_CELL_DIFFERENTIATION

Genes (62): AGER, ANXA1, ARG2, BCL6, CBFB, CCL19, CD160, CD274, CD55, CD80, CD81, CD83, CD86, FOXP3, GATA3, HLX, HMGB1, IFNG, IL12B, IL12RB1, IL18, IL2, IL23A, IL23R, IL27, IL4, IL4R, IRF4, JAK3, LGALS7B, LGALS9, LGALS9B, LGALS9C, LOXL3, MALT1, MYB, NCKAP1L, NFKBID, NFKBIZ, NLRP3, PRKCQ, PRKCZ, RARA, RC3H1, RC3H2, RIPK2, RUNX1, RUNX3, SASH3, SH3RF1, SMAD7, SOCS1, SOCS5, TARM1, TBX21, TGFBR2, TNFSF4, TWSG1, VSIR, XCL1, ZBTB7B, ZC3H12A
Column: medi-103-e37717-s007.xls-angiotgenesetHUGO-GO_REGULATION_OF_CD4_POSITIVE_ALPHA_BETA_T_CELL_ACTIVATION

Genes (18): CBFB, CD274, CRTAM, HFE, HLA-A, HLA-E, IRF1, LILRB1, MAPK8IP1, NCKAP1L, PTPN22, RUNX1, RUNX3, SH3RF1, SOCS1, VSIR, XCL1, ZBTB7B
Column: medi-103-e37717-s007.xls-angiotgenesetHUGO-GO_REGULATION_OF_CD8_POSITIVE_ALPHA_BETA_T_CELL_ACTIVATION

Genes (63): ADA, ANXA1, AP3B1, AP3D1, BCL6, CBFB, CCL19, CD80, CD83, CD86, FOXP3, GATA3, GLI3, HLX, HMGB1, IFNG, IHH, IL12B, IL12RB1, IL18, IL2, IL23A, IL23R, IL27, IL4, IL4R, IRF4, ITPKB, JAK3, LGALS9, LOXL3, MALT1, MYB, NCKAP1L, NFKBID, NFKBIZ, NKAP, NLRP3, PNP, PRDM1, PRKCZ, RARA, RC3H1, RC3H2, RHOA, RIPK2, RUNX1, RUNX3, SASH3, SH3RF1, SHH, SMAD7, SOCS1, SOCS5, SYK, TBX21, TGFBR2, TNFSF4, ZAP70, ZBTB16, ZBTB7B, ZC3H12A, ZNF683
Column: medi-103-e37717-s007.xls-angiotgenesetHUGO-GO_REGULATION_OF_ALPHA_BETA_T_CELL_DIFFERENTIATION

Genes (96): ADA, ADORA2A, AGER, ANXA1, AP3B1, AP3D1, ARG2, BCL6, CBFB, CCL19, CCR2, CD160, CD274, CD28, CD300A, CD3E, CD55, CD80, CD81, CD83, CD86, CRTAM, EBI3, FOXP3, GATA3, GLI3, HFE, HLA-A, HLA-E, HLX, HMGB1, HSPH1, IFNG, IHH, IL12A, IL12B, IL12RB1, IL18, IL2, IL23A, IL23R, IL27, IL4, IL4R, IRF1, IRF4, ITPKB, JAK3, LGALS7B, LGALS9, LGALS9B, LGALS9C, LILRB1, LOXL3, MALT1, MAPK8IP1, MYB, NCKAP1L, NFKBID, NFKBIZ, NKAP, NLRP3, PNP, PRDM1, PRKCQ, PRKCZ, PTPN22, PTPRC, RARA, RASAL3, RC3H1, RC3H2, RHOA, RIPK2, RUNX1, RUNX3, SASH3, SH3RF1, SHH, SMAD7, SOCS1, SOCS5, SYK, TARM1, TBX21, TGFBR2, TNFRSF14, TNFSF4, TWSG1, VSIR, XCL1, ZAP70, ZBTB16, ZBTB7B, ZC3H12A, ZNF683
Column: medi-103-e37717-s007.xls-angiotgenesetHUGO-GO_REGULATION_OF_ALPHA_BETA_T_CELL_ACTIVATION

Genes (36): BATF, BCL11B, BCL2, CD3D, CD3E, CD3G, CD74, CTSL, CYLD, DOCK2, FOXN1, FOXP3, IL12B, IL12RB1, IL23A, IL23R, IL6, IRF4, ITPKB, LOXL3, LY9, MTOR, PTPN2, PTPRC, SHH, SLAMF6, SPN, SRF, STAT3, STAT6, STK11, TBX21, THEMIS, TOX, ZAP70, ZFPM1
Column: medi-103-e37717-s007.xls-angiotgenesetHUGO-GO_POSITIVE_T_CELL_SELECTION

Genes (6): CD3E, FOXP3, HLA-G, IDO1, LILRB2, TGFBR2
Column: medi-103-e37717-s007.xls-angiotgenesetHUGO-GO_POSITIVE_REGULATION_OF_T_CELL_TOLERANCE_INDUCTION

Genes (15): ADA, CARD11, CCR7, CD226, CD81, CYLD, KCNN4, LCK, NECTIN2, PRKD2, RAB29, RELA, RPS3, TESPA1, TRAT1
Column: medi-103-e37717-s007.xls-angiotgenesetHUGO-GO_POSITIVE_REGULATION_OF_T_CELL_RECEPTOR_SIGNALING_PATHWAY

Genes (98): AGER, AIF1, ANXA1, CARD11, CCDC88B, CCL19, CCL5, CCR2, CD1D, CD209, CD24, CD274, CD276, CD28, CD3E, CD4, CD40LG, CD46, CD55, CD6, CD70, CD80, CD81, CD86, CORO1A, DNAJA3, EBI3, EFNB1, EPO, FADD, FOXP3, GPAM, HAVCR2, HES1, HHLA2, HLA-A, HLA-DMB, HLA-DPA1, HLA-DPB1, HLA-E, HMGB1, ICOSLG, IGF1, IGF2, IGFBP2, IL12A, IL12B, IL12RB1, IL15, IL18, IL1A, IL1B, IL2, IL21, IL23A, IL23R, IL27RA, IL2RA, IL4, IL6, IL6ST, JAK3, LEP, LGALS9, LILRB2, NCK1, NCK2, NCKAP1L, PDCD1LG2, PNP, PRKCQ, PTPN22, PTPRC, PYCARD, RASAL3, RIPK2, RPS3, SASH3, SELENOK, SHH, SLC7A1, SPTA1, STAT5B, SYK, TFRC, TGFBR2, TMIGD2, TNFRSF13C, TNFSF13B, TNFSF4, TNFSF9, TRAF6, VCAM1, VTCN1, XCL1, ZAP70, ZP3, ZP4
Column: medi-103-e37717-s007.xls-angiotgenesetHUGO-GO_POSITIVE_REGULATION_OF_T_CELL_PROLIFERATION

Genes (31): ADAM10, ADAM17, ADAM8, AIF1, APP, CCL20, CCL21, CCL27, CCL5, CCR2, CD99L2, CXCL10, CXCL12, CXCL13, DOCK8, FADD, ITGA4, OXSR1, PYCARD, RHOA, S100A7, SELENOK, SPN, STK39, TMEM102, TNFRSF14, TNFSF14, WNK1, WNT5A, XCL1, XCL2
Column: medi-103-e37717-s007.xls-angiotgenesetHUGO-GO_POSITIVE_REGULATION_OF_T_CELL_MIGRATION

Genes (50): AZGP1, B2M, CD1A, CD1B, CD1C, CD1D, CD1E, CD81, CYRIB, FADD, FBXO38, FOXP3, FZD5, GATA3, HFE, HLA-A, HLA-B, HLA-E, HLA-F, HLA-G, HSPD1, IL12A, IL12B, IL12RB1, IL18, IL18R1, IL1B, IL1R1, IL23A, IL23R, IL6, MALT1, MAP3K7, MR1, NECTIN2, NLRP3, P2RX7, PRKCZ, PTPRC, PVR, RSAD2, SASH3, SLC22A13, STX7, TNFSF4, TRAF2, TRAF6, XCL1, ZBTB1, ZP3
Column: medi-103-e37717-s007.xls-angiotgenesetHUGO-GO_POSITIVE_REGULATION_OF_T_CELL_MEDIATED_IMMUNITY

Genes (28): AZGP1, B2M, CD1A, CD1B, CD1C, CD1D, CD1E, CYRIB, FADD, HFE, HLA-A, HLA-B, HLA-E, HLA-F, HLA-G, IL12A, IL12B, IL12RB1, IL23A, IL23R, MR1, NECTIN2, P2RX7, PTPRC, PVR, SLC22A13, STX7, XCL1
Column: medi-103-e37717-s007.xls-angiotgenesetHUGO-GO_POSITIVE_REGULATION_OF_T_CELL_MEDIATED_CYTOTOXICITY

Genes (20): B2M, CD81, FZD5, GATA3, HLA-A, IL18, IL18R1, IL1B, IL1R1, IL6, MALT1, MAP3K7, NLRP3, PRKCZ, RSAD2, SASH3, TNFSF4, TRAF2, TRAF6, XCL1
Column: medi-103-e37717-s007.xls-angiotgenesetHUGO-GO_POSITIVE_REGULATION_OF_T_CELL_CYTOKINE_PRODUCTION

Genes (14): BCL6, BTN2A2, CD46, DUSP10, FOXP3, HLA-G, IFNG, IL2, LGALS9, LILRB2, LILRB4, SOCS1, SOX12, VSIR
Column: medi-103-e37717-s007.xls-angiotgenesetHUGO-GO_POSITIVE_REGULATION_OF_REGULATORY_T_CELL_DIFFERENTIATION

Genes (5): FOXP3, IL1A, IL1B, RIPK2, SHH
Column: medi-103-e37717-s007.xls-angiotgenesetHUGO-GO_POSITIVE_REGULATION_OF_IMMATURE_T_CELL_PROLIFERATION

Genes (7): LEF1, NCKAP1L, PTPRC, SOX13, SOX4, STAT5B, SYK
Column: medi-103-e37717-s007.xls-angiotgenesetHUGO-GO_POSITIVE_REGULATION_OF_GAMMA_DELTA_T_CELL_DIFFERENTIATION

Genes (9): LEF1, LILRB1, NCKAP1L, NOD2, PTPRC, SOX13, SOX4, STAT5B, SYK
Column: medi-103-e37717-s007.xls-angiotgenesetHUGO-GO_POSITIVE_REGULATION_OF_GAMMA_DELTA_T_CELL_ACTIVATION

Genes (46): ADA, ANXA1, AP3B1, AP3D1, CBFB, CCL19, CD80, CD83, CD86, FOXP3, GLI3, HLX, IFNG, IHH, IL12B, IL12RB1, IL18, IL23A, IL23R, IL4R, ITPKB, LGALS9, MALT1, MYB, NCKAP1L, NFKBID, NFKBIZ, NKAP, NLRP3, PNP, PRKCZ, RARA, RHOA, RIPK2, RUNX1, RUNX3, SASH3, SHH, SOCS1, SOCS5, SYK, TGFBR2, TNFSF4, ZAP70, ZBTB16, ZBTB7B
Column: medi-103-e37717-s007.xls-angiotgenesetHUGO-GO_POSITIVE_REGULATION_OF_ALPHA_BETA_T_CELL_DIFFERENTIATION

Genes (62): ADA, ANXA1, AP3B1, AP3D1, CBFB, CCL19, CCR2, CD160, CD28, CD3E, CD55, CD80, CD81, CD83, CD86, EBI3, FOXP3, GLI3, HLA-A, HLA-E, HLX, HSPH1, IFNG, IHH, IL12A, IL12B, IL12RB1, IL18, IL23A, IL23R, IL4R, ITPKB, LGALS9, MALT1, MYB, NCKAP1L, NFKBID, NFKBIZ, NKAP, NLRP3, PNP, PRKCQ, PRKCZ, PTPN22, PTPRC, RARA, RASAL3, RHOA, RIPK2, RUNX1, RUNX3, SASH3, SHH, SOCS1, SOCS5, SYK, TGFBR2, TNFSF4, XCL1, ZAP70, ZBTB16, ZBTB7B
Column: medi-103-e37717-s007.xls-angiotgenesetHUGO-GO_POSITIVE_REGULATION_OF_ALPHA_BETA_T_CELL_ACTIVATION

Genes (24): AGER, CD24, EPO, FADD, GPAM, HHLA2, HMGB1, ICOSLG, IGF1, IGF2, IGFBP2, IL12B, IL12RB1, IL18, IL2, IL23A, IL23R, IL27RA, IL2RA, PYCARD, RPS3, STAT5B, TMIGD2, TNFSF9
Column: medi-103-e37717-s007.xls-angiotgenesetHUGO-GO_POSITIVE_REGULATION_OF_ACTIVATED_T_CELL_PROLIFERATION

Genes (478): ABL1, ADA, ADAM17, ADAM8, ADORA2A, AGER, AIF1, AIRE, AKT1, ANXA1, AP3B1, AP3D1, APBB1IP, ARG1, ARG2, ATG5, ATP7A, AZI2, B2M, BAD, BATF, BAX, BCL10, BCL11B, BCL2, BCL3, BCL6, BMP4, BTLA, BTN2A2, BTN3A1, CAMK4, CARD11, CASP3, CASP8, CAV1, CBFB, CCDC88B, CCL19, CCL2, CCL21, CCL5, CCND3, CCR2, CCR6, CCR7, CCR9, CD151, CD160, CD1C, CD1D, CD2, CD209, CD24, CD27, CD274, CD276, CD28, CD300A, CD3D, CD3E, CD3G, CD4, CD40LG, CD44, CD46, CD47, CD5, CD55, CD6, CD7, CD70, CD74, CD80, CD81, CD83, CD86, CD8A, CD8B, CDC42, CDH26, CDK6, CEACAM1, CEBPB, CGAS, CHD7, CLC, CLEC4A, CLEC4D, CLEC4E, CLEC4G, CLEC7A, CLPTM1, CORO1A, CR1, CRTAM, CSK, CTLA4, CTNNB1, CTPS1, CTSL, CXADR, CYLD, CYP26B1, CYRIB, DDOST, DLG1, DLG5, DLL4, DNAJA3, DOCK2, DOCK8, DPP4, DROSHA, DTX1, DUSP10, DUSP22, DUSP3, EBI3, EFNB1, EFNB2, EFNB3, EGR1, EGR3, EIF2AK4, ELF4, EOMES, EPO, ERBB2, F2RL1, FADD, FANCA, FANCD2, FCER1G, FCGR2B, FGL1, FGL2, FKBP1A, FKBP1B, FLOT2, FOXJ1, FOXN1, FOXP1, FOXP3, FUT7, FYN, FZD5, FZD7, FZD8, GATA3, GLI2, GLI3, GLMN, GNRH1, GPAM, GPHRA, GPHRB, GPNMB, GPR18, GPR183, GRAP2, GRB2, GSN, HAVCR2, HES1, HFE, HHLA2, HLA-A, HLA-DMB, HLA-DOA, HLA-DPA1, HLA-DPB1, HLA-DRB1, HLA-E, HLA-G, HLX, HMGB1, HSH2D, HSPD1, HSPH1, ICAM1, ICOS, ICOSLG, IDO1, IFNA1, IFNA10, IFNA13, IFNA14, IFNA16, IFNA17, IFNA2, IFNA21, IFNA4, IFNA5, IFNA6, IFNA7, IFNA8, IFNB1, IFNE, IFNG, IFNK, IFNL1, IFNW1, IGF1, IGF2, IGFBP2, IHH, IL10, IL12A, IL12B, IL12RB1, IL15, IL18, IL18R1, IL1A, IL1B, IL2, IL20RB, IL21, IL23A, IL23R, IL27, IL27RA, IL2RA, IL36B, IL36R, IL4, IL4R, IL6, IL6ST, IL7, IL7R, INS, IRF1, IRF4, ITGAL, ITK, ITPKB, JAG2, JAK3, JAML, JMJD6, KAT2A, KDELR1, KIF13B, KIT, KLRC4-KLRK1, KLRK1, LAG3, LAT, LAX1, LCK, LCP1, LEF1, LEP, LEPR, LFNG, LGALS1, LGALS3, LGALS7B, LGALS9, LGALS9B, LGALS9C, LIG4, LILRB1, LILRB2, LILRB4, LMBR1L, LMO1, LOXL3, LRRC32, LY9, LYN, MAD1L1, MAFB, MALT1, MAP3K8, MAPK8IP1, MARCHF7, MDK, METTL3, MICA, MICB, MR1, MSN, MTOR, MYB, MYH9, NCAPH2, NCK1, NCK2, NCKAP1L, NCSTN, NDFIP1, NEDD4, NFATC2, NFKBID, NFKBIZ, NHEJ1, NKAP, NKX2-3, NLRC3, NLRP3, NOD2, NRARP, P2RX7, PAG1, PAK1, PAK2, PAK3, PATZ1, PAWR, PAX1, PCK1, PDCD1, PDCD1LG2, PDE5A, PDPK1, PELI1, PIK3CA, PIK3CD, PIK3CG, PIK3R1, PIK3R6, PKNOX1, PLA2G2D, PLA2G2F, PNP, PPP3CA, PPP3CB, PRDM1, PRDX2, PRELID1, PREX1, PRKAR1A, PRKCQ, PRKCZ, PRKDC, PRNP, PRR7, PSAP, PSEN1, PSMB10, PSMB11, PTGER4, PTPN11, PTPN2, PTPN22, PTPN6, PTPRC, PYCARD, RAB27A, RAB29, RABL3, RAC1, RAC2, RAG1, RAG2, RARA, RASAL3, RASGRP1, RC3H1, RC3H2, RELB, RHOA, RHOH, RIPK2, RIPK3, RIPOR2, RORA, RORC, RPS3, RSAD2, RUNX1, RUNX2, RUNX3, SART1, SASH3, SATB1, SCGB1A1, SCRIB, SDC4, SELENOK, SEMA4A, SFTPD, SH3RF1, SHH, SIRPA, SIRPB1, SIRPG, SIT1, SLA2, SLAMF6, SLC11A1, SLC46A2, SLC7A1, SMAD3, SMAD7, SOCS1, SOCS5, SOCS6, SOD1, SOS1, SOX12, SOX13, SOX4, SP3, SPINK5, SPN, SPTA1, SRC, SRF, STAT3, STAT5B, STAT6, STK11, STOML2, SYK, TARM1, TBX21, TCF7, TCIRG1, TESPA1, TFRC, TGFBR2, THEMIS, THY1, TIGIT, TIPE2, TMEM131L, TMEM98, TMIGD2, TNFRSF13C, TNFRSF14, TNFRSF18, TNFRSF1B, TNFRSF21, TNFRSF4, TNFSF11, TNFSF13B, TNFSF14, TNFSF18, TNFSF4, TNFSF8, TNFSF9, TOX, TP53, TRAF6, TREML2, TREX1, TSC1, TWSG1, VAV1, VCAM1, VNN1, VSIG4, VSIR, VTCN1, WAS, WNT1, WNT4, XBP1, XCL1, YES1, ZAP70, ZBTB1, ZBTB16, ZBTB7B, ZC3H12A, ZC3H8, ZEB1, ZFP36L1, ZFP36L2, ZFPM1, ZMIZ1, ZNF683, ZP3, ZP4
Column: medi-103-e37717-s007.xls-angiotgenesetHUGO-GO_T_CELL_ACTIVATION

Genes (11): BMP4, ERBB2, FOXP3, GNRH1, IHH, IL1A, IL1B, RIPK2, SHH, TMEM131L, WNT4
Column: medi-103-e37717-s007.xls-angiotgenesetHUGO-GO_IMMATURE_T_CELL_PROLIFERATION

Genes (8): HLA-A, HLA-E, IRF1, MAPK8IP1, PTPN22, SH3RF1, VSIR, XCL1
Column: medi-103-e37717-s007.xls-angiotgenesetHUGO-GO_CD8_POSITIVE_ALPHA_BETA_T_CELL_PROLIFERATION

Genes (15): BCL2, CBFB, EOMES, GPR18, IRF1, NCKAP1L, PAX1, PSMB11, RUNX1, RUNX3, SATB1, SOCS1, TNFSF8, TOX, ZBTB7B
Column: medi-103-e37717-s007.xls-angiotgenesetHUGO-GO_CD8_POSITIVE_ALPHA_BETA_T_CELL_DIFFERENTIATION

Genes (27): BCL2, CBFB, CD274, CLEC4A, CRTAM, EOMES, GPR18, HFE, HLA-A, HLA-E, IRF1, LILRB1, MAPK8IP1, NCKAP1L, PAX1, PSMB11, PTPN22, RUNX1, RUNX3, SATB1, SH3RF1, SOCS1, TNFSF8, TOX, VSIR, XCL1, ZBTB7B
Column: medi-103-e37717-s007.xls-angiotgenesetHUGO-GO_CD8_POSITIVE_ALPHA_BETA_T_CELL_ACTIVATION

Genes (22): BATF, BCL2, CTSL, CYLD, FOXP3, IL12B, IL12RB1, IL23A, IL23R, IL6, IRF4, LOXL3, LY9, MTOR, SHH, SLAMF6, SPN, STAT3, STAT6, TBX21, TOX, ZFPM1
Column: medi-103-e37717-s007.xls-angiotgenesetHUGO-GO_CD4_POSITIVE_OR_CD8_POSITIVE_ALPHA_BETA_T_CELL_LINEAGE_COMMITMENT

Genes (6): FOXP3, FUT7, IFNG, LGALS9, PLA2G2D, TOX
Column: medi-103-e37717-s007.xls-angiotgenesetHUGO-GO_CD4_POSITIVE_CD25_POSITIVE_ALPHA_BETA_REGULATORY_T_CELL_DIFFERENTIATION

Genes (12): ARG2, CD274, CD55, CD81, LGALS7B, LGALS9, LGALS9B, LGALS9C, TGFBR2, TWSG1, VSIR, XCL1
Column: medi-103-e37717-s007.xls-angiotgenesetHUGO-GO_CD4_POSITIVE_ALPHA_BETA_T_CELL_PROLIFERATION

Genes (23): ARG1, CD55, CD81, DENND1B, GATA3, IFNA2, IFNB1, IL12A, IL12B, IL18, IL18R1, IL18RAP, IL1B, IL1R1, IL31RA, IL4, IL6, NLRP3, PRKCZ, RSAD2, STARD7, TBX21, XCL1
Column: medi-103-e37717-s007.xls-angiotgenesetHUGO-GO_CD4_POSITIVE_ALPHA_BETA_T_CELL_CYTOKINE_PRODUCTION

Genes (96): AGER, ANXA1, ARG2, ATP7A, BATF, BCL3, BCL6, CBFB, CCL19, CD160, CD274, CD55, CD80, CD81, CD83, CD86, CDH26, CTSL, FOXP1, FOXP3, FUT7, GATA3, GPR183, HLX, HMGB1, IFNG, IL12A, IL12B, IL12RB1, IL18, IL18R1, IL2, IL21, IL23A, IL23R, IL27, IL4, IL4R, IL6, IRF4, JAK3, LEF1, LGALS7B, LGALS9, LGALS9B, LGALS9C, LOXL3, LY9, MALT1, MTOR, MYB, NCKAP1L, NFKBID, NFKBIZ, NKX2-3, NLRP3, PAX1, PLA2G2D, PRKCQ, PRKCZ, PTGER4, RARA, RC3H1, RC3H2, RELB, RIPK2, RORA, RORC, RSAD2, RUNX1, RUNX3, SASH3, SATB1, SEMA4A, SH3RF1, SLAMF6, SMAD7, SOCS1, SOCS5, SPN, STAT3, STAT6, STOML2, TARM1, TBX21, TCIRG1, TGFBR2, TMEM98, TNFSF4, TOX, TWSG1, VSIR, XCL1, ZBTB7B, ZC3H12A, ZFPM1
Column: medi-103-e37717-s007.xls-angiotgenesetHUGO-GO_CD4_POSITIVE_ALPHA_BETA_T_CELL_ACTIVATION

Genes (36): ARG2, CCR2, CD274, CD28, CD3E, CD55, CD81, DOCK2, EBI3, ELF4, HLA-A, HLA-E, IL12B, IL15, IL18, IL23A, IRF1, LGALS7B, LGALS9, LGALS9B, LGALS9C, MAPK8IP1, PTPN22, PTPRC, RASAL3, RIPK2, SH3RF1, SYK, TGFBR2, TNFRSF14, TNFSF4, TWSG1, VSIR, XCL1, ZAP70, ZBTB7B
Column: medi-103-e37717-s007.xls-angiotgenesetHUGO-GO_ALPHA_BETA_T_CELL_PROLIFERATION

Genes (62): ANXA1, ATP7A, BATF, BCL3, BCL6, CCL19, CD80, CD86, EOMES, FOXP1, FOXP3, GATA3, GPR183, HLX, HMGB1, IFNG, IL12B, IL12RB1, IL18, IL18R1, IL2, IL21, IL23A, IL23R, IL27, IL4, IL4R, IL6, IRF4, JAK3, LEF1, LGALS9, LOXL3, LY9, MALT1, MTOR, MYB, NFKBID, NFKBIZ, NLRP3, PRKCZ, PTGER4, RARA, RC3H1, RC3H2, RELB, RIPK2, RORA, RORC, SEMA4A, SLAMF6, SMAD7, SOCS5, SPN, STAT3, STAT6, TBX21, TMEM98, TNFSF4, ZBTB7B, ZC3H12A, ZFPM1
Column: medi-103-e37717-s007.xls-angiotgenesetHUGO-GO_ALPHA_BETA_T_CELL_ACTIVATION_INVOLVED_IN_IMMUNE_RESPONSE

Genes (43): ABL1, AGER, ARG1, BTN2A2, BTN3A1, CASP3, CD24, CD274, CLC, CRTAM, EPO, FADD, FOXP3, FYN, GPAM, HHLA2, HMGB1, ICOSLG, IGF1, IGF2, IGFBP2, IL12B, IL12RB1, IL18, IL2, IL23A, IL23R, IL27RA, IL2RA, LGALS9, LRRC32, PDCD1LG2, PRKAR1A, PRNP, PYCARD, RC3H1, RIPK3, RPS3, SATB1, SCRIB, STAT5B, TMIGD2, TNFSF9
Column: medi-103-e37717-s007.xls-angiotgenesetHUGO-GO_ACTIVATED_T_CELL_PROLIFERATION

Genes (152): ACTN1, ADAMTS12, ADAMTS3, ANGPT2, APLN, APOD, APOH, APOLD1, BATF, BTLA, C5AR1, CCL20, CCL25, CCL5, CCR2, CCR7, CD1A, CD1B, CD1C, CD1E, CD2, CD24, CD27, CD3D, CD3E, CD3G, CD46, CD5, CD6, CD83, CD8B, CDH26, CDK6, CLDN16, CLEC4E, COL4A2, COL5A2, CORO1A, CSK, CTNND1, CXCL8, CXCR3, CYBB, DDOST, DLL4, EFNA1, EMC10, FADD, FAP, FOXC2, FOXJ1, FOXP3, FSTL1, FUT7, GHSR, GPX1, GRAP2, GZMM, HDAC5, HDAC7, HGS, HHEX, HSPH1, IGF1, IL12A, IL12B, IL12RB1, IL18R1, IL1A, IL1B, IL6, IRF1, IRF4, ITGA5, ITGAV, ITGB1, ITK, JAK3, JUN, KLF2, KLRC4-KLRK1, KLRK1, LEPR, LGALS9, LGALS9C, LILRB4, LOXL2, LOXL3, LRCH1, LY9, MAFB, MYDGF, NCAPH2, NGFR, NLRC3, NRP1, NUS1, PAG1, PF4, PIK3R2, PKM, PLA2G2D, PLK2, POSTN, PPP1R16B, PRDX2, PRKCA, PRKCB, PROK2, PTCRA, PTK2B, PTPRB, PTPRM, PVR, RAP1B, RASAL3, RASSF5, RHOH, RUNX3, SASH3, SCG2, SELL, SELPLG, SERPINA5, SH2D1A, SHH, SIRPG, SIT1, SLA2, SLAMF6, SLC7A1, SPRED1, STAT5A, STC1, STX7, TCF7, TFRC, TIGIT, TMEM102, TNFAIP6, TNFRSF13C, TRPM4, TSC22D3, UBASH3A, VEGFA, VNN1, VTCN1, WAS, ZAP70, ZC3H12A, ZFP36L2, ZP4
Column: medi-103-e37717-s008.xlsx-Sheet1-Var

Paper: PMC11018232 (part 2 of 2)
